Source: Rummagene, which extracts columns of genes from supplementary tables. Genes are given as human symbols even where the study used another organism, and not in the table's order.

Genes (411): ABAT ABR ACBD4 ACHE ADGRD1 ADGRG7 AGO2 AKAP12 AKAP7 AKR1E2 AKT1 ALAS1 ALDH3B1 ALPL ANKDD1B ANKRD13A ANKRD37 ANKS1B ANO1 ANO8 APBA2 AQP2 ARHGAP22 ARHGAP35 ARHGEF15 ARSB ASAP1 ASAP3 ATOH7 ATP10A ATP11A ATP2B2 ATP2C2 ATP5MC2 ATXN2L AURKC B3GNT3 B3GNT6 B3GNT9 BAIAP3 BARHL1 BRD2 BRD9 BRINP2 BRSK2 BTBD19 C10orf120 C10orf67 C10orf90 C1orf94 CA10 CACNA1G CACNG7 CALHM3 CAMK1D CARHSP1 CATSPERE CBFA2T3 CCDC152 CCDC159 CCDC17 CCDC8 CCDC82 CCK CCRL2 CD151 CD247 CD3D CDH5 CELSR1 CERS1 CES1 CFAP44 CFAP46 CFAP65 CHD5 CHI3L2 CHMP7 CHST1 CLCN3 CLDN15 CLMN CLPTM1 CNTN1 CNTN2 CNTROB COL5A2 COL9A2 COLEC11 COPS7A CPLX1 CPXM2 CREB3L3 CRIP2 CRISPLD2 CRLS1 CRTAC1 CRYL1 CTDP1 CTSF CUTA CYP26C1 DACT2 DDC DDR1 DDX51 DEAF1 DEFB121 DEFB123 DEUP1 DGKH DIP2C DLGAP2 DMKN DMRTB1 DNAI2 DNAJB13 DOK7 DUOX2 DUSP14 EIF3B EIF4A2 ELK3 ENPEP EPS8L1 ESAM EXOC8 EXPH5 FAM107A FAM107B FAM110A FAM149A FBXL16 FBXO27 FBXO47 FGF20 FGF23 FHIT FKBP2 FLOT1 FLT4 FMN1 FMOD GABBR1 GABRG2 GALNT18 GALNT9 GAPDHS GATA5 GCLC GGACT GJB6 GLYATL2 GNAS GNMT GPNMB GRAMD1B GRB10 GRID1 GRM4 GSTA4 GULP1 H3-3B HAPLN1 HAPLN2 HGFAC HLA-DPA1 HM13 HMGA1 HSD17B2 IFT25 IGDCC4 IGF1R IL18RAP INS-IGF2 ITGA9 JMJD6 JPH4 JPT1 KCNA4 KCNAB1 KCNAB2 KCNE1 KCNK6 KCNQ1 KIAA0319 KLF6 KLK10 KRT3 KRTAP2-3 KSR1 L1TD1 L3MBTL1 LCE3A LEMD1 LGALS3BP LHX6 LIMCH1 LINGO3 LOX LPCAT1 LRRC34 LRRC4C LTB LTBP3 LUC7L LY6G5C MAGI1 MAMDC2 MAP3K6 MAP3K7CL MARK4 MCAM MEOX1 MFSD6L MGMT MICAL2 MLC1 MMEL1 MOSPD3 MOV10L1 MPIG6B MSH4 MSX1 MTLN MTNR1B MYD88 MYH7B MYMK MYO1C MYO1G MYO3A MYT1L NADK NDUFA12 NHERF2 NKX2-6 NLGN2 NLRP1 NME9 NOC3L NPLOC4 NRXN1 NRXN2 NSG1 NTF3 NUCLEOLIN NUP98 OTOF PACS2 PAM PARP9 PATZ1 PCBP3 PCCB PCDHB2 PCSK6 PDE10A PDE6B PDZD7 PEX10 PITX1 PIWIL1 PKIG PLAT PLEKHN1 PLSCR1 POFUT4 POU6F2 PPIE PPP2R2C PRDM16 PRDM8 PRELID3B PRKN PRLR PRMT8 PSMA8 PSMB8 PSMD6 PTPRN2 PTX4 PXMP4 RAB37 RABGAP1L RAD52 RADIL RANBP17 RASA3 RBFOX3 RCVRN RETN RGMA RIMBP2 RNF135 RNF212 ROBO2 RP1 RPL3 RPS18 RPS6KA2 RSPH14 RUFY1 RUNX1T1 SACK1H SALL3 SBNO2 SCNN1G SCPEP1 SDR16C5 SEC23B SECTM1 SEPHS1 SFXN2 SGCD SH3BP2 SH3PXD2A SH3RF3 SHCBP1L SIL1 SIPA1L1 SIRPB2 SLC11A2 SLC12A7 SLC15A4 SLC16A8 SLC17A7 SLC17A9 SLC19A1 SLC25A44 SLC38A4 SLC39A4 SLC43A1 SLC44A4 SLC45A4 SLC5A11 SLC6A2 SLC7A8 SMG5 SMIM24 SNX1 SNX27 SOAT2 SOX17 SOX30 SP6 SPIDR SPIRE2 SPRED3 SSBP4 SSR3 ST3GAL1 STUB1 SUN1 SUSD4 SYCP1 SYNPO TACR3 TAGLN TBC1D22A TBC1D7 TCF19 TENM4 TESK2 TEX14 TGIF2-RAB5IF TH THADA TIAM2 TMEM190 TMEM232 TMEM238 TMEM51 TNF TNXB TOLLIP TOMM20 TP63 TP73 TRIM10 TRIM4 TRPV4 TSPAN4 TSPEAR USH1C USP29 USP33 USP35 VAMP5 VARS1 VENTX VMO1 VSTM1 VWA3B WDR37 WNT5A WT1 ZBTB4 ZCCHC14 ZDHHC14 ZDHHC24 ZDHHC7 ZFP42 ZFYVE28 ZMIZ1 ZNF345 ZNF543 ZNF696 ZNF707 ZNF784 ZPBP2
Column: 13148_2024_1703_MOESM3_ESM.csv--overlapping_genes

Genes (71): ABAT ACAP1 ADGRG3 ANKRD7 ANXA6 AP5Z1 AZU1 BCL2L14 BEGAIN BLM BRD4 CCDC152 CCDC80 CCDC9B CDH3 CEMIP2 CHRND CSTA DDR1 DHX16 DPP10 ECE1 EIF3B ELANE FN3K FOXK1 HEY1 IL21R KIAA0930 KLF6 LTA MCCC1 METRN MMP19 MTRF1 NADSYN1 NDUFS2 NHSL1 NXN P4HB PEMT PILRA PNKD POU2AF1 POU5F1 PPP1R18 PPP2R5C PRDM1 PRDM9 PRRC2A PTPRN2 PXMP4 RETN RNH1 RPN1 RXRA S100A8 SBNO2 SERPINB1 SERPINF1 SHISA3 SLC11A1 SLC12A7 SLC44A4 SLC49A3 SLC9C1 SORL1 TCAF1 TMEM232 ZAP70 ZNF710
Column: 13148_2024_1703_MOESM4_ESM.csv--overlapping_genes

Paper: PMC11223352
